Paper: PMC3326648
Source: Rummagene, which extracts columns of genes from supplementary tables. Genes are given as human symbols even where the study used another organism, and not in the table's order.

Column: oncotarget-03-183-s005.xls-LNCaP_total-Table_4_List_of_genes_determined_around_or_within_peaks_for_LNCaP
Caption: ChIP to the nearest genes; 2359 and 676 genes (listed in Tables S4 and **S5**)
Genes (2057): CD93, TRIM33, ADAM28, PPM1A, TRAPPC12, OAS2, FBXO46, PPM1H, TMC6, TENT4B, ZNF365, CENPC, DHODH, TRPM3, FAM171A1, HMGXB4, PPM1K, ATG7, PDIK1L, DCN, MTIF3, GABRG1, DACT1, SMC2, NR3C2, PREP, ARMC9, ITPR2, FAT4, SUDS3, ADAMTS18, SEC22B, ZNF621, PELO, SLITRK1, PLCB4, SRP9, QKI, PKDCC, ACTL7B, NUAK1, KCNAB1, BAGE5, ITGB8, SS18, KCND2, PID1, XPO7, EXOC6, MRTFB, NUFIP1, CACNA1C, AMELX, NFIL3, MDH2, GCG, OR4A47, ALDH3A2, KMT2C, RYR2, FER, GTF2E2, PPP6C, MIPOL1, RHOBTB1, LNPK, CFAP58, TOP2B, ATP4A, PRMT6, POTEA, PPM1L, VPS41, ADGRL3, CEMIP2, ZNF254, TUBGCP3, CEP120, ZNF717, FGF7, SMARCA1, DAOA, SELENOT, DYNC1I2, PIEZO2, CYB5A, EIF4E, PBX3, PPP3CA, IFT57, ZIC3, IL6R, KCNG1, EIF2AK1, TP63, CBR4, RYBP, FBXO15, WWOX, IP6K3, LEP, TTC29, LRFN5, LIFR, FAM193A, SYT13, RANBP10, ABL1, EVA1A, AKAP10, CWF19L2, PRKCE, PCMTD1, ATP23, HEBP2, TOPBP1, NUF2, RNLS, GUCY2C, UVRAG, NBAS, UBE2E2, DOCK1, ARHGEF3, MRPL1, ESRRB, WASHC3, CAMK1, ZNF608, NUCKS1, PIGK, CNTN3, RIT2, ALDH1A1, DNAH5, ENTHD1, TBC1D14, RAI2, ANKRD50, SLCO1C1, CCDC74A, ALCAM, SPATS2L, VEZT, GPR149, FAM3B, LAMC1, PRICKLE1, POU3F2, PDE7A, KLHL31, BBOX1, SIDT1, GMDS, STARD13, LNPEP, LIMCH1, TMEM163, EPHB1, CHRNA2, TBCE, JARID2, MKRN1, URB2, EDEM1, GABRB3, PDZD2, EPHA3, PRDM11, MSH3, GRIA4, ITIH5, ZNG1E, NEU3, PCSK1, RYR3, NAV2, HSD17B13, CABLES1, B4GALT6, OR9Q2, GALR1, CRTC1, EPHX1, DDHD1, RBM20, EDARADD, TOMM20, ANGPT2, ALG10, STIL, TLR4, ADAMTS3, SLCO6A1, P2RY1, FUT9, CSMD2, DLG2, TM4SF18, ANKRA2, HS3ST1, SEMA6D, USP3, CBY3, CAPZA1, LACTB2, MYCBP2, IQGAP2, WWP2, SETBP1, RAPGEF5, PIK3R4, HCN1, RABL3, INSC, EFNA1, KRTAP22-2, PTPN1, PRICKLE2, NCAM2, FRYL, INSL6, MYRIP, GIPC2, MAST4, BATF, TTLL7, MAML2, UACA, NEGR1, THBS1, TSHZ2, SLC22A3, CARTPT, TMEM114, SLC38A2, WDR70, RGS13, MMAA, PRUNE2, CYP3A43, ZNF143, TTC17, RPAP3, EFCAB6, CNBD1, CBFA2T2, CALM2, DENND5B, AKR1B1, CMTM8, NTNG1, CBLB, KCNH5, TBL1XR1, AAGAB, ACER3, DGCR6, ERP44, UHRF2, RIOK2, FAM149A, LRRN3, MAB21L2, SBF2, FAM43A, PTBP2, ADAM2, LIPC, ZNF322, DTL, ODF1, MYO5A, KAT6B, FBXO38, ACTBL2, SLC1A1, GREB1L, MTCL1, SYPL1, CBLN2, IL31RA, UGT8, PTGIS, PRDM9, EPHA5, SV2B, ADAMTSL3, OR4N5, HAAO, OR4Q3, REG3A, TMCO5A, HERPUD2, TNFSF11, KCNJ5, SYCP2L, CDC14A, RGMB, FBXW2, GNLY, CDC27, SH2D4A, FAM174B, STAG1, FRMD4A, OR4K2, PCMTD2, SHISA9, PPP1R12A, UBE3C, STEAP2, FBXL4, LYZL4, CLU, ESF1, EPHA7, PMEPA1, IRS4, B3GALT2, FNBP1L, ETV1, SLC8A1, NPNT, FOXG1, AP3S2, NMBR, HRH2, OGN, TLE1, IRS1, KCNJ3, TRIM48, KCNC2, CDH6, CSRP2, PCNX2, CCT6B, ZC3HAV1, NEBL, PER1, GNAI3, TET1, ACADL, SMAP1, SFMBT2, ARL4A, ANO4, XKR5, POT1, ZSCAN23, CLIC5, NDUFA12, HSPBAP1, ATXN10, PTPRG, PNLIPRP1, B4GALT1, RETREG1, CHORDC1, CNTNAP5, GBE1, FAM169A, SLC38A4, SPG21, FAM3C, NPHP4, SEC22C, MYOF, KITLG, PTGER4, PNLIP, ZBTB8B, TACR1, LIMD1, SPATA2, IQUB, DOCK4, LECT2, RD3, MAPK4, SOX9, PSD3, NRP1, CSGALNACT1, RPS29, DPT, MME, TLE4, SLC25A37, TSKU, TXNRD1, DAB2, PLCXD3, FHDC1, PIAS1, HOPX, NAV1, ABRAXAS2, ROCK1, UBE2G1, SOX11, VGLL3, PALM2AKAP2, XRN2, NR1D2, RFPL4B, PLEKHA5, WDR72, AOAH, BCAS3, CALML5, GARRE1, PCBD2, SLK, TUBD1, SUSD4, VCAN, MBOAT2, PLEKHH1, LEKR1, ADCY1, SPRY2, TECRL, TANC1, MEP1A, MYO3B, H2BC11, FTMT, UNC79, AKAP6, SV2C, CHRNA7, PF4, UBXN2B, QTMAN, TENM2, EHBP1, EEF2K, PGC, CDKAL1, MTMR3, STX18, PRKACB, GAS2, RASEF, CCDC88C, AKAP7, FRG2C, SLC39A6, ARMC1, PDE4B, FIGN, NEDD4L, MBOAT1, EYA4, TCF12, PKIA, NCEH1, BRMS1L, PRR5, PYM1, IRAK1BP1, DNM1L, RBFOX1, NDUFB4, MRGPRD, GNA12, ZNF385B, DDIT4, SLC39A11, JAG1, OXCT1, TRDMT1, TAF1B, LRRTM1, ETNK1, GK2, DYNC1I1, RDX, FILIP1L, IL10RB, RIN2, ERN1, ADAM10, HIF1A, WSB1, PSAT1, IL1RAP, PTGER2, SASH1, ACVR2A, ZNF831, GPR158, GPR65, ATOSA, PKD2L2, DHX32, NKAIN3, SLC41A2, CLXN, TLN2, HEATR6, COL26A1, PARP15, FIG4, EPN1, RGS1, NTRK2, DIRAS2, SLC36A4, RANBP3L, SLCO1A2, SRSF1, SIX4, FOXN2, FIBIN, RNF145, CTBP1, CCSER1, SLC4A4, SEMA3D, PLPP3, NCKAP1, KCNMA1, PTPDC1, TM9SF2, TRHDE, HYLS1, SLC7A11, UNC13C, SULT1E1, STXBP5L, PRR15L, ACO1, HTR2C, MECOM, HYDIN, MALT1, DSEL, CA10, STEAP4, DOCK5, ROBO1, MAF, SLC44A3, LRP1B, ANKRD1, MAP1B, NHSL1, ERRFI1, TBX3, MAP9, HDGFL1, LMO4, BRD2, CA12, CLPTM1L, MAFB, INSIG2, LGALS3, MYO1D, DPYD, SCPEP1, RGS6, TMCC3, APC, KHDRBS2, TGFB2, PLPP6, PRKAA2, MYOCD, EFNA5, PTPRJ, PRR20E, PML, RELN, ABHD11, CDK14, MAPK6, SIRAL1, CADPS2, SLC45A1, TRIB2, BCL6, CAMP, CEP44, ARHGAP26, SOX13, TTC13, KYNU, GTSF1, NMD3, FTO, APOO, GALC, UNC5C, SELENOP, COL4A1, USP8, MKRN3, TRIO, PMF1, ARHGEF7, LRIG1, VASH1, NALF1, NCOA3, ADAMTS15, HMCN1, KLK2, HFM1, PALLD, PJA1, CTNNBIP1, ROR2, LDLRAD3, CDS2, MYH15, PPFIA2, ALK, SCRN1, BCL10, CRISP2, COL24A1, VDAC1, MAML3, MYO16, KLK3, LRRC17, BMPER, DDAH1, LRRFIP2, WWC1, WNT5A, DRD3, ZNF697, ALOX15B, EPHA1, LRRC4C, CNTNAP4, MYO1B, IL1RAPL1, FANCL, RBFOX3, CDK19, EFHB, ABCA1, SLC22A23, CFTR, GLI3, FANK1, CNTN4, NPY, EPB41L4B, BMPR1A, DGKI, CAP2, INTS10, BTBD3, DAGLA, SHANK2, NAV3, NSUN3, CD34, TMEM220, SESTD1, RAB21, PLS1, PLXNA4, KIAA0040, ANGPT1, PCDH15, TJP1, PARN, DAPL1, TOX, RBM33, NFKBIA, SPIC, PIK3CA, PDIA5, SLC9A8, REXO2, NIN, PCDH18, CLTC, NME9, SPRY3, ADGRG6, CDH11, AKAP1, FNDC3B, ETFA, ACACA, YEATS2, IFNB1, COBL, ALDOB, TACC2, MMP16, ACAA1, LYRM4, ZBTB10, PHF12, PAX5, PPARG, ASZ1, CHN2, RAP1A, ANO3, LMNTD1, RHOU, EMCN, SLC16A7, TARS1, PAIP2B, CITED2, CDC42EP3, DNAH14, ARHGEF28, ASIC2, ZFAND6, PPP3R2, PPAT, ZNF23, VCL, CAMSAP2, COMMD10, TSC2, ZPLD1, ITGB3, PIGC, SBK1, CRISPLD1, PDE11A, POU2F1, LPP, NOVA1, GHR, RP1, GRAMD2B, LGMN, LRIG3, LRRC7, PRR16, PDE3A, HPGDS, SNRPB, KRT80, TPK1, ZBTB20, FAM81A, ANXA1, ALDH1A3, ZFAND3, MED27, ZNF277, GRHL1, SPATA6, CLOCK, FLNB, CYP7B1, IRX2, BCHE, OPRK1, STARD4, DNAH8, TMEFF2, DENND1A, BUB3, REP15, TK2, CATSPERB, ABCB5, SLC2A13, LONP2, PARG, IMMP2L, FUT8, LMNB1, KLF4, TMEM216, TBXT, FSTL5, DSG4, PDE10A, FURIN, RPH3AL, TMEM26, LCTL, UBE2E3, PITPNC1, HES2, BNC2, SPINK5, TMTC1, PTER, SLC10A2, PPEF2, FERMT2, CARD18, API5, XPOT, GADD45B, MYLIP, STARD6, SRPK2, GDI2, GPAM, CORIN, STXBP4, HAO2, DHFR, ABCC1, KTN1, GRM7, TMEM161B, CDH18, MEGF10, SLC26A7, CTTNBP2, NR3C1, DNAH6, HOXA1, ZNF804A, ANKFN1, ZCCHC2, GLDC, DYNC2H1, FOXD4L5, ITGB3BP, TTI1, CHST11, NYAP2, FAM170A, SAMD8, FZD1, ATP11B, FABP5, RGS18, ALPK3, GALNT2, ISL1, CDYL2, ABI1, RALYL, NAALADL2, AADAT, LMX1A, LPGAT1, ANKRD30BL, UBE4A, AFF3, CNTN5, ZNF716, ALLC, GABRG3, IGF1R, VAV3, FBN2, PBOV1, KCNK1, NOBOX, LRRC37A, TMEM126B, ANKRD29, TTK, PTN, CWC22, TLR3, RALBP1, RIPOR2, ARSK, RPLP1, IL7, BLNK, UBE2R2, GNPDA2, CRBN, KLHL3, BANP, BCAP29, OTULINL, RND3, KALRN, NCAPG2, FRMD4B, SLCO5A1, KIAA1217, ADGRL2, KLHL20, AKR1D1, PIK3C3, FLRT2, NKX3-1, YIPF5, NCOA1, SLC39A10, NRXN3, SLC5A9, CDYL, RGS2, ACSL4, GARIN6, RAI14, UST, FRRS1, GLRX2, UAP1, ATP6V1G1, PXDN, PHYHIPL, ATP1B1, SETD7, DLEU7, ELAVL4, EPSTI1, GRIK1, SP4, RIMS1, PPFIBP2, TGFBR3, MRPS28, GALNTL5, MAOB, PRKG1, SERP2, UNC45B, NUP50, VTI1A, GPR37, PLA2G4A, ERC1, DNAJB4, KATNIP, PAG1, MMP20, ANKRD7, SLC35F2, ZNF521, DUSP19, FBXO28, PLEKHM3, EML1, NR1I2, NECAB1, GLYATL2, CXCL1, EHF, PCDH20, HERC4, DSCAM, ADAMTS5, SLC2A10, EVX2, JMJD1C, MTHFS, AHNAK, USP50, PIK3CG, CSNK1A1, BAGE, ZXDA, TMEM200A, POU1F1, ZNF609, AMOTL1, DCC, GPD1L, TKTL2, SHROOM3, IPMK, KCNJ2, GLUD1, DAAM1, MKI67, ATL3, SLC10A7, SLC22A15, PHC2, MAMDC2, RB1CC1, HGSNAT, SORBS1, CXCL8, ADRB2, DAPK1, TNS3, CTNND1, NFIB, CACNA2D3, SC5D, NBEA, USP54, SLC22A25, ECI2, HINT1, CHSY3, OSBPL9, KCNMB2, CENPF, CREB3L1, SYN3, SPATA13, GPRIN3, CHL1, USP25, CLNK, THOC5, TENT2, VPS13C, EPHA6, EGFLAM, PLXNA2, MUC12, TMEM100, PTPRM, TXNDC16, RBMS1, FRG1, MED12L, SMARCA2, MTERF1, ZC3H7A, CHRDL1, KIAA0586, PLXDC2, CPB1, PCNX1, TM2D1, KLF2, RAB4A, SEL1L, RASA1, MAPRE1, RPA3, TRPM7, PARP8, UCK2, NTNG2, OLA1, SERPINI1, SLC2A12, FCF1, DTWD2, GATA3, ZNF589, NXPH2, USP15, LMO7, SMS, HS3ST5, DEFB115, GRXCR1, PCDH10, PDE4D, MAOA, CNRIP1, MDFIC, NIBAN1, VPS8, TMEM11, CIBAR1, KIF2A, NCOR1, TPM1, USP43, MITF, RPL22L1, SQOR, ID4, KLK15, GGA2, TDP1, LRP12, AMACR, RAMP1, TANC2, HRH4, HLX, SLC26A3, AFAP1L2, NDFIP1, PRMT3, MEMO1, BFAR, MAP4K4, MCTP1, ACSM1, MET, NTHL1, SLC36A3, WASL, DSC3, OR5M11, GANC, KCNN2, LCLAT1, EYA1, LPAR3, FSCB, MAP2K4, F9, DIS3L2, PREX2, FAT1, FGD4, AKAP5, USP24, CTNND2, RIPK2, RANBP17, EMP2, AVEN, TFPI, SCMH1, BBS4, NAMPT, ZFHX3, LMO3, ZNF22, TBC1D4, SCAPER, LY86, SH2D7, MTMR9, PDHX, AP4S1, UGT2B28, LUZP2, GPR21, TNFSF10, IGFBP7, ORC5, F5, GSPT1, TBX19, PTPRQ, XYLT1, ALG8, PSMD14, ZFHX4, DESI2, FGGY, RORA, THRB, HDAC9, SPAG16, CDH4, SNX1, TMEM60, UBN1, OLFM3, GAS7, CCDC54, CLDN8, FHIT, PACSIN2, COL14A1, NME7, MARCKS, CNOT2, TIAM1, CCDC91, TRPS1, USP10, RAD18, NLGN1, NEK7, PRIM2, ZBTB1, STON2, SPIDR, DOCK2, CDH1, PRKAR2B, ANKH, EYA2, NDRG1, EEPD1, OXSM, TES, POU3F4, PHF14, OR11H12, NT5C1B, TUT7, NPY2R, KCNS2, PKP4, NUP35, CYRIA, SVIP, DCUN1D3, ROR1, C5, OSTN, PPP1R3B, NF1, FOXP1, ARHGAP5, ZNRF2, TPRG1, SAMD12, PRKD1, AFF4, SEMA3C, DEPTOR, DOP1A, NRG3, FBP1, AFG2A, ABCC4, ANXA5, CEP89, HS6ST3, RERE, ENOX2, SNX16, TRIM36, CNN3, PPARGC1A, TMEM42, INPP4B, RUNDC1, GAB1, ABHD2, CTAGE1, INO80C, MYH10, AGBL3, UGT3A2, ARHGEF12, ST6GALNAC3, SUSD5, CORO2A, ETAA1, SREK1, SLAIN2, SLC35F4, DMRTA1, PMAIP1, PLCXD2, NRSN1, SIRPA, ACKR3, GDA, RMDN2, DMXL2, SYT4, SLCO4C1, GNAT3, TEX14, SPARCL1, WT1, ST3GAL1, FYRD1, SCCPDH, PDK4, BMP2K, ASPH, STK39, ZDHHC13, GAPT, CRPPA, CHRM3, ESRRG, B3GNT6, TMC3, LRBA, BTG1, NSMAF, AGGF1, GMNN, KLF7, ELP4, TMEM106A, YAP1, MTHFD1L, ANGPT4, POPDC1, CXCR6, MICAL2, ZC3H12C, CDH19, IPO7, PRDM1, ELAVL2, CCNH, YPEL1, CRYBG3, IKZF2, FASTKD2, MYBPC1, SLITRK6, GUCY1A2, TBC1D8, RAB31, MAP6, PRKN, LAMA3, THSD7A, NELL1, GNAI1, SYNJ1, EIF3H, FOXB1, MKLN1, INTU, SLITRK3, GADD45G, DDC, AGR3, SLC38A9, CACNA2D1, PHB1, CMPK2, CDC7, ORC1, TBC1D22B, FLRT3, PIP, VWC2, EMB, SLC17A2, SEC24D, SERBP1, HHIPL2, RARRES1, GPHN, CSNK1G3, WIF1, SPRY4, KDM4A, LEMD3, CCDC57, NEK10, SYK, TLL2, UGT2A1, COX18, NRIP1, TRIM68, STK3, TNFSF13B, MYLK, PYGB, GPATCH2, SRFBP1, AP3B1, WARS2, PRR5L, CHSY1, CRIM1, SOCS6, COPS8, FAM107B, COL4A5, NTN1, MACROD2, PARVA, SH2D4B, IL1R1, PCDH7, PKP2, MAP4, TMEM72, ATM, FOXP2, MTPN, BTBD9, SLC25A26, METTL15, ST6GALNAC5, NLGN4Y, DOCK8, ALPK2, SEC14L2, ATP8A1, RASGEF1B, CHD7, ARAP2, TCTN2, FCHSD2, ANTXR2, TBC1D5, FBXL5, DIO2, DCUN1D5, SERINC5, SPAG6, MAPKAP1, CYB5R3, OR2F1, LRRC28, TNFAIP3, RIMS2, DAAM2, KLHL29, TMTC3, SPPL3, USH2A, ST8SIA4, MEAF6, ENOX1, SLC35C1, CPEB3, WNK1, CXCL13, ZC3H15, ADARB1, ZNF777, CENPE, ATP6V0E1, POM121L12, FOXJ2, SLC43A1, LEO1, DGKG, HS1BP3, MUSK, NHEJ1, USP14, STMN2, RFX3, HHLA2, ABCC2, GUCY1A1, MPDZ, STK4, DPH6, STXBP6, MMP7, SLC9A9, CLASP2, HNF4G, GLCCI1, RGS22, RALGAPA2, HMGCLL1, EHD4, RPA4, SLC13A1, CUX1, METTL8, CCDC88A, MAP3K5, TNFRSF10B, DNAJC1, LMX1B, IGFBP3, LCOR, BICD1, GPC5, PACS1, ADRA2A, DLEC1, PIGY, CUL2, UPP1, TM9SF3, SNX25, IRF2, PMS1, RNF2, PRLR, RIC8B, EMC2, IRX5, ADAMTS12, CUX2, TUT1, OTOL1, EDC3, CARMIL1, APBB2, RAF1, SLC16A14, GATA6, SH3TC2, ZNF385D, PHACTR3, MPRIP, TMC5, RAB3B, BMPR2, SETX, CD86, IRS2, NLRC3, NDUFAF2, PPP6R3, CACNA1E, MAT2B, TRIM35, TEX2, FOXN3, NEDD4, CCDC18, CHD9, SYT1, B3GAT1, RBMS3, MBL2, PPP1CB, MAGI1, APP, MACC1, KMT2A, ALDH1L1, STK26, ACP3, VPS13A, TNIK, IPO8, FOLH1, MANBAL, GLDN, ARL4C, ANKRD44, FERD3L, RARB, ZWINT, MAP7D1, NFATC1, ELF2, NAA35, DCUN1D1, THRA, DNAJB9, BCL11B, ERCC6, VPS13D, CLPP, MRPL32, GRHL2, SNTG2, ATP8B2, SLC25A33, SH3PXD2B, ASXL2, LRRC1, MCPH1, OSBPL1A, NPVF, RPS6KA3, GOLGA6L6, CPQ, APOA4, KCNH8, UGT2B7, APBA1, CNGB3, SGK3, CALM1, HNMT, MCTP2, OTUD7B, UNC13B, CCK, KCTD9, CNTLN, POLQ, HLA-DMB, CLDN1, CDV3, TOR1AIP1, FBXL7, FAM86B2, CHMP2B, FZD8, PIK3AP1, TMEM33, BASP1, SERPINB2, DISP1, PRELID2, LTN1, SPRYD3, DNASE2B, TFEC, COL6A3, ANAPC13, SYBU, GREB1, TRIM52, APPBP2, BARX2, CCL1, HOOK3, CKAP5, PBX1, CTNNA2, ALG10B, ZNF341, WWTR1, ATRX, NOX3, NAT1, COBLL1, NFIC, DARS1, NGF, RTN1, OPCML, HEY2, MMUT, ACOX3, ERO1B, OR4C46, SEMA6A, COG6, PTTG2, AFG3L2, DENND1B, HSD17B6, SLC36A1, ANKRD55, UBIAD1, ST3GAL5, MCOLN2, DSG1, HEPACAM2, BEND5, CD180, RASSF6, DUOX1, NAF1, RSBN1L, ETF1, TNFRSF11B, POU5F1B, MAN1A1, LMBR1, SIPA1L2, AIDA, BARX1, STAP1, FAM9B, CD83, SLC9A2, ACBD6, RBPJ, ANK3, PAQR5, CDH13, ARMC3, AKAP12, MGST1, NNMT, TBC1D22A, ARID5B, CNTRL, LYPLAL1, CAMKK2, NUP93, ARGLU1, UNC5D, OSBPL8, CDKL1, CASP2, ADGRB3, STOM, PDE4DIP, BCL2L1, PDZRN3, DENND2B, CCT8L2, PDS5B, PLEKHF2, TOB1, GALNT3, PPFIBP1, SLC25A17, PHLDB2, FN1, RASAL2, MOB1B, FREM3, DSE, RWDD3, HACD4, FNIP2, CDK1, HSD3B1, SYNRG, NECTIN1, CDH12, SRGAP3, SLC22A10, PLCB1, LRRTM4, SLC9A7, RPS6KC1, ATAD2B, APIP, BARD1, EGFR, LCP1, GALNTL6, TBC1D1, SUCLG2, FBXL17, XPNPEP1, TMTC2, HAND2, TTC12, AGTR1, CEP112, NTM, EML5, NECTIN3, CEP350, BCL9, BMS1, NFIA, IMPG2, HIPK2, SPIRE1, EBF2, PDE9A, MERTK, OTOR, SSTR1, HGD, ZFP36L1, ATF6, STX7, ATXN2, MYO10, ILDR1, FAM13C, IMPG1, PXYLP1, PRDX6, NUDT9, ATRNL1, GBF1, CSRNP1, ZCCHC7, SH3D19, CRADD, HSPA4, JAZF1, PELI2, ATF7, GSDMC, PLOD2, ETV3, TMPRSS2, ELL2, GABRB2, ADGRL4, CWH43, FABP7, MYBL1, UCHL1, KRT4, FEM1C, MEIS1, PKD2, CAPZB, TTLL5, MMP24, KDM6A, TRPA1, ADGRG7, TNFAIP2, ENPEP, DISC1, FOXO3, ADGRA3, ZNF595, DRGX, B3GALNT1, ZNF610, PTHLH, FAM13A, ZNF486, RSPH14, HTR7, STAU2, RTN4, PDLIM5, FAM181B, GOLPH3, PRKRIP1, HRNR, KANSL1, TBX15, SLC24A5, XKR9, C1QTNF3, PTPN13, LRRC3B, GATB, CPAMD8, UGT2A3, DEPDC1, FAR2, NHERF1, DOCK7, SPECC1, RSPO3, ADAMTSL1, CDK7, GCLC, SMAD4, PTPN12, NUDT12, CHKA, RDH11, HAPLN2, GYG1, CHD6, TGFBRAP1, TENM4, RASSF3, CADM2, KCMF1, PHACTR1, TMX4, ZBTB44, ALDH8A1, USP9X, ERBB4, PAX1, TTC28, ARHGAP10, LSM3, FBN1, CETN3, LEPR, GLRX3, MXRA7, JMJD7-PLA2G4B, EXOC4, NDST4, SLC25A36, LRRIQ4, NETO1, RRBP1, PTPRR, RFX6, LARS2, CD55, ANK2, ATAD2, TMEM135, SPIN4, CRISPLD2, FAM47C, BRINP3, FMN1, TPTE, TSEN15, CPSF7, MOBP, BMPR1B, CYTH3, DUSP4, PLK2, ANKFY1, U2SURP, PDC, EPHA4, MTMR2, DDX60, TPD52, OR4A5, STRN3, SCAP, KDM4B, VIT, HPGD, USP17L2, ADAM7, DNAL1, ST13, SOX6, PICALM, MED13L, PLIN2, FSHR, KLF6, NAA11, CDH9, BTC, NR2F2, INVS, DLG5, PABPC4L, MIPEP, SPRED1, RGS7BP, SDK1, ARHGEF26, AREG, FAM114A1, MPC2, ANKRD31, TEKT4, POLE2, DPP4, ARHGEF18, EPN2, EVL, UTRN, LGR4, TRPM8, KRR1, PLPBP, RERGL, RFESD, SNAI2, PDZD8, CAPN7, SLCO2A1, TYRP1, TFAP2A, NEK1, ABTB2, EPM2A, KY, SPAG1, CYP4F22, TMEM164, HOMER2, CCDC141, NUBPL, ADGRV1, SENP5, EFCAB7, UNC80, ASCC3, TNFRSF8, GHRHR, ESYT2, SNCA, HERC3, EYA3, NEDD9, FAM20C, PRKCA, ZFYVE9, SI, KCNE4, FKBP5, STK31, USP37, MRPS33, MPHOSPH6, RFFL, NCALD, PTPN21, VPS13B, CYLC2, RFC3, KIZ, STARD3NL, SIK3, SNRNP40, PRPS1L1, FLG2, UGT2B4, TBCEL, ADARB2, SH3BGRL, PIK3R1, AGTPBP1, JADE1, SLC5A12, CDH7, BANK1, THSD4, DUSP10, NIPSNAP3B, TAFA2, ZBTB16, INTS7, MRPS31, ELOVL7, STIM2, PLA2G5, TRIM2, GOLGA4, PACRGL, FSIP1, BLK, CDH10, STRBP, MTX2, PARD3, SMYD3, KCNU1, MLLT3, AUH, RBM47, PPIAL4G, SH3RF1, MEF2C, EPRS1, NT5DC1, FAM110B, TNRC6B, ACSS3, SCARA5, SALL3, ETV6, VEPH1, ACTR3, SLC22A1, TLL1, SPART, SPOCK1, IGF1, TCF20, KBTBD8, SPEF2, AGBL1, ITFG1, MYO6, ACSL3, ASB4, DGKB, LAMA1, ABAT, VWA8, DIP2B, SORBS2, GRIK2, CHN1, ABCD3, CCNL1, CDC42BPA, RCL1, ZNF718, MAP1LC3B2, SLC20A1, E2F7, DCLK2, HPSE2, TIGD6, MTM1, SPSB1, SEMA3A, TRIP12, TMEM45A, MBNL1, ACSM2B, THRAP3, SERGEF, CNTNAP2, GSC, GCSAM, GULP1

Column: oncotarget-03-183-s005.xls-LNCaP_total-for_LNsip53; oncotarget-03-183-s005.xls-LNsip53_only-Official_gene_symbol
Caption: ChIP to the nearest genes; 2359 and 676 genes (listed in Tables S4 and **S5**)
Genes (157): KCNJ1, TMEM18, MTRR, GPRIN2, SPAG17, LYZL1, PI4K2B, RERG, RAB3C, ZFR, TUBGCP4, ZNF217, TMEM63A, ZBTB41, ZBTB26, GRIP1, H3C4, TAS2R16, PGM2L1, PTK2, GSTM4, SCHIP1, GOLM2, ZMAT3, PDIA4, IRX4, LAMB4, LSAMP, SGPL1, EPB41L4A, BDP1, NVL, SHISA6, LRPAP1, RNF121, ZNF366, SALL4, TUSC1, GSTK1, IRX3, CASQ1, CREG1, TOGARAM1, SVIL, NDUFV2, PARK7, CD101, SMC5, SGMS1, DOK5, PTPRT, SKAP2, F13B, HSD11B1, PTPRC, GATM, SIL1, CKMT2, SEC16A, VSTM2A, TBC1D32, DHX35, CCBE1, SLC14A1, CALCOCO2, PIK3C2B, RORB, RPS24, EDNRA, ZFPM2, POMK, AGMO, HECW1, ENY2, GRB10, TGFBR2, IPPK, GPAT4, SUPT4H1, NHLH2, TMEM9, NOTCH2, SGCB, PTP4A2, PISD, SMG1, EFHC2, GNS, TNRC6C, HACD3, GASK1B, PCF11, MAGOH, CTPS1, C2CD4B, CUL5, TP53TG3, C17orf58, GAPDH, RBPMS, CGNL1, TAF1A, SLC35F5, SCAND3, CENPP, CAMK1G, CTNNA1, CTBP2, FOXN4, YTHDC2, CDH8, MOGAT2, PFN2, ZNF662, SST, ZDHHC21, SHISAL1, VWA3A, SLC25A46, CCDC47, FRMD6, F11R, LILRA6, RABGAP1, VRK2, TAFA4, SERPINC1, CFAP20, TGS1, ERO1A, ERICH1, TCF4, SCAI, GSTCD, MTREX, BMAL1, TGM7, RNF125, DIAPH3, PDP1, CCER1, BKGD, FAM209B, CFAP70, ASH2L, C6orf89, KCTD13, SCN1A, PFDN1, GIGYF2, SLC38A1, PDCD6IP, DMXL1, RIGI, SATB1, TPRA1, SIPA1L3
